Gene lists read by software from the paper's tables and supplementary files (Rummagene). Names were converted to human gene symbols, whatever the organism studied; row order is not kept.

Genes (237): AHDC1 AHR ARID3A ATF1 ATF3 ATF4 ATF7 BACH1 BACH2 BCLAF1 BHLHE40 BHLHE41 BPTF CEBPA CEBPB CEBPD CEBPG CHURC1 CLOCK CNOT3 CREB1 CREB3 CREB3L4 CREB5 CREM CUX1 CXXC1 DBP DDIT3 DLX3 E2F3 E2F8 E4F1 EGR1 EGR2 EHF ELF1 ELF2 ELF3 ELF4 ELK1 ELK3 ELK4 EPAS1 ERF ESRRA ETS1 ETS2 ETV3 ETV4 ETV5 ETV6 ETV7 FLI1 FOS FOSL1 FOXA2 FOXD2 FOXJ2 FOXO1 GABPA GABPB1 GATA3 GATA5 GATA6 GATAD1 GFI1B GLIS2 GMEB1 GTF3C5 HCFC1 HDX HES1 HEY2 HIC1 HMGA1 HMGA2 HNF1A HOXA10 HOXB13 HOXB2 HOXB4 HOXC9 HOXD1 ILF2 ING4 IRF1 IRF7 IRF8 IRX4 JUN JUNB JUND KLF12 KLF2 KLF3 KLF4 KLF5 KLF6 KMT2B LTF MAFA MAFB MAFG MAX MAZ MBNL2 MESP1 MNX1 MSANTD3 MSX1 MTF1 MYB MYC MZF1 NCOA2 NFAT5 NFATC1 NFATC3 NFE2 NFE2L1 NFE2L2 NFIA NFIC NFYB NKX2-1 NR1H3 NR2C2 NR2F1 NR2F2 NR2F6 NR3C1 NR4A2 OTX1 OVOL2 PAX8 PBX1 PBX2 PHF20 PKNOX1 POU2F1 PPARG PRDM4 PURA RARA RARG REST RFX2 RFX3 RFX5 RNF114 RORC RREB1 RUNX1 RUNX3 RXRA SETDB1 SIX1 SMAD1 SMAD3 SMAD4 SNAPC4 SOX12 SOX15 SOX6 SOX9 SP2 SP6 SPI1 SREBF1 SREBF2 STAT1 STAT2 STAT4 STAT5A STAT5B STAT6 TBP TCF7L2 TEAD4 TEF TFAP2A TFAP4 TFCP2L1 TFE3 TFEB THAP1 THAP11 THRA THRB TIMELESS TP73 VEZF1 YY1 ZBTB14 ZBTB18 ZBTB25 ZBTB40 ZBTB5 ZBTB7A ZBTB7B ZBTB7C ZFP41 ZNF10 ZNF148 ZNF205 ZNF219 ZNF260 ZNF274 ZNF281 ZNF322 ZNF324B ZNF333 ZNF354B ZNF408 ZNF441 ZNF445 ZNF460 ZNF467 ZNF468 ZNF48 ZNF490 ZNF564 ZNF567 ZNF576 ZNF580 ZNF584 ZNF597 ZNF620 ZNF641 ZNF704 ZNF749 ZNF76 ZNF780B ZNF782 ZNF808 ZSCAN21
Column: 262_2025_3983_MOESM2_ESM.xlsx-pyscenic_regulons_importance-TF

Genes (16): CD74 CIITA CTSH HLA-DMA HLA-DMB HLA-DOA HLA-DOB HLA-DPB1 HLA-DQA1 HLA-DQA2 HLA-DQB1 HLA-DQB2 HLA-DRA HLA-DRB1 HLA-DRB5 NCOA1
Column: 262_2025_3983_MOESM3_ESM.xlsx-MHC-II_signature-HLA-DPA1

Genes (7): CCL20 CCL3 CCL3L1 CCL3L3 CCL4 CCL4L2 CXCL2
Column: 262_2025_3983_MOESM3_ESM.xlsx-Neutrophils-associated_gene_set-Pro-inflammatory_signature

Genes (11): CD74 CTSH HLA-DMA HLA-DMB HLA-DPA1 HLA-DPB1 HLA-DQA1 HLA-DQB1 HLA-DRA HLA-DRB1 HLA-DRB5
Column: 262_2025_3983_MOESM3_ESM.xlsx-Neutrophils-associated_gene_set-Antigen_presentation_signature

Genes (8): ARG1 CLEC4D HGF MMP9 PADI4 S100A12 VEGFA VEGFB
Column: 262_2025_3983_MOESM3_ESM.xlsx-Neutrophils-associated_gene_set-Pro-angiogenic_signature

Genes (22): ACKR1 ACKR3 CXCL10 CXCL11 CXCL12 CXCL13 CXCL16 CXCL2 CXCL3 CXCL5 CXCL6 CXCL8 CXCL9 CXCR1 CXCR2 CXCR3 CXCR4 CXCR5 CXCR6 PF4 PF4V1 PPBP
Column: 262_2025_3983_MOESM3_ESM.xlsx-Cellchat_CXCL_pathway-CXCL1

Paper: PMC11872840
